Paper: PMC12063144 (part 1 of 2)
Source: Rummagene, which extracts columns of genes from supplementary tables. Genes are given as human symbols even where the study used another organism, and not in the table's order.

Column: mmc1.pdf-1-ing_node
Genes (13): FIBIN FAM168A FAP DCN TIMP3 PLXDC2 KCTD12 NBL1 FGF7 MMP2 PDGFRA SLC8A1 UQCRH

Column: mmc1.pdf-2-Unnamed_3
Genes (6): CDK3 CLASRP KMT5C D2HGDH LUC7L ATAD3B

Column: mmc1.pdf-2-Unnamed_5
Genes (5): CDK10 AKAP17A MZF1 CENPT IRF3

Column: mmc1.pdf-5-Name
Genes (10): EHMT1 EZH2 EZH1 AGER EHMT2 EED SETDB1 HOPX NKX2-1 CLDN18

Column: mmc1.pdf-7-Cluster5_sub-network
Genes (39): SULT1A1 DSN1 CYB5A CKAP5 R3HDM1 MRPL3 LAMP3 MCM2 AURKB FANCD2 RFC2 CDC7 CCNB2 ABHD14B TSPAN3 AGER MIX23 RTKN2 MYL6B NUF2 NAA15 RCCD1 SMC2 MACROD2 SMC6 RMI2 STMN1 SFTPC CDC20 CENPF H2AZ1 CLDN18 FAM162A SPINK5 GTSE1 DISP1 CHEK2 CCNE2 SNRPA1

Column: mmc1.pdf-7-Cluster6_sub-network1
Genes (42): LGI2 DCN LDB2 COL8A1 COL18A1 PACS2 TEK PCOLCE EMILIN1 AFAP1 SPARCL1 S1PR1 DCHS1 RAB3IL1 TRIL PTPRB CDH11 NDST1 COL6A1 NUDT14 CDH5 EMCN LUM SIVA1 GJA5 CACNA1C FSTL1 MTA1 SPON1 JAG2 OAF CTIF CPXM1 IL10RA MRC2 TRMT61A CYTH4 FBN1 AFAP1L1 PLEKHO2 ROR2 PDZRN3

Column: mmc1.pdf-7-Cluster6_sub-network2
Genes (40): NFKBIL1 CLIP1 COL4A4 ELFN2 N4BP2 ITPA TASOR2 MAP3K2 SBF1 TGFBRAP1 RHBDD3 KLF8 TTLL3 IGF2R IFT27 COL4A3 PPTC7 NOL12 CLOCK PPP6R2 CCDC12 REX1BD SGSM3 TUBGCP6 MEGF6 COMMD4 PICK1 SEC24A TAOK1 SLC30A1 GGA1 KCNC3 CRELD2 CSNK1E ZC3H6 SCO2 TLCD4 NFXL1 RPS19BP1 MGAT5

Column: mmc1.pdf-8-USP31
Genes (19): RANBP1 NEK2 MAD2L1 CDCA5 CHAF1B RNASE1 TOPBP1 MRPL47 MCM6 GEN1 KNTC1 KIF4A NUDT16 MSH6 RFC4 GINS3 CCNA2 ANKRD26 CHEK1

Column: mmc1.pdf-8-C14orf79
Genes (42): COL5A1 IGF1 FOXF1 DIPK2B BCAT2 ADAMTS9 HEPH ADGRA2 COL6A3 BTBD6 TIMP3 TSPAN18 CD93 FIBIN PDE3B APLNR PDGFRA C1R ANTXR1 PECAM1 PCDH17 ERG BMP6 KDR HEG1 LILRB1 MXRA7 CYYR1 COL6A2 CALHM2 BRF1 SPRY1 JCAD CCDC80 CLEC11A ZBTB42 STAB1 FGD5 LHFPL6 CAVIN1 PRSS23 WAS

Column: mmc1.pdf-8-CYP2R1
Genes (9): ASXL2 LNPK COQ4 ANKRD54 SELENOO TTLL1 TRABD SDF2L1 DNAL4

Column: mmc2.xlsx-Sheet1-PC9-DTP-cluster5-signature_gene
Genes (266): RPS17 PRDM11 C1QA PRG3 FAM162A RTN4RL2 BPIFA2 QTRT2 PIANP KALRN KANK3 XKR7 RPN1 HACD2 MEF2B RBM27 ACP4 GEN1 ANKUB1 GPR135 CD47 STXBP6 WDR49 ANAPC13 ECE2 SLC12A8 SNAPC1 ISY1-RAB43 RSRC1 NXPE3 ZC3HC1 TRMT11 MAD2L1 PCDHGB3 PTPRD NCK1 WIPI2 SOX3 SMC6 NCR1 HCRTR1 NUDT16 TNNT2 MLNR BPIFB4 SHROOM4 MDGA2 SLC41A3 YJEFN3 MED13 ZNF90 LMBRD2 SDHB SLC9A9 MOSMO EPOR SERPINA12 RAB5A SLC9B2 ABCC3 PUS7 SRP72 NME9 TYK2 CCT3 MASP2 TMCC1 TEKT5 STAG1 PFN2 ALG3 CCDC191 PDZD9 NTRK2 IL16 PCDHGA6 TSPAN3 WDR46 RFC4 PGPEP1L BTD COL4A2 PCDHGA7 NLRP12 TMEM258 IFI44 PCDHGB4 GYG1 MGLL SYNJ2 TLL2 MSMO1 EXO1 TAS2R30 CPE MBD4 ECT2 HTR3D PIK3CB SLC12A7 ZNF605 BORCS8-MEF2B CNBP PCDHGA4 TFDP2 CCDC80 TIMM10 BRINP2 TNIK FBN3 ITGB5 PCDH15 GNPDA1 PI15 KANSL1L TGM1 GSK3B PRR23E AMOTL2 AQP11 KANK4 ITGB6 HCN1 ISY1 ZNF230 TTC13 TMIGD2 CEP15 GHR LRRC58 COQ10A TMEM45A MAGEA3 ADAMTS10 SLC2A2 TM2D1 LSG1 COL26A1 APBB1IP RLF SMC3 PCDHGB1 MITF PCDHGA2 ERICH6 CLDN18 DZIP1L DGKG TMEM39A SENP8 CLDN22 CEP63 TP53I11 PRG2 EIF2B4 TRAPPC11 RNF13 GPR156 ATRAID TIMMDC1 AURKB ADGRB3 ENAH VGLL2 C3orf62 CAP2 TM4SF1 BORCS8 STRIP1 RARRES1 ZNF664-RFLNA PLD1 EQTN CISD2 ADAMTS17 FAM9C EIF5A2 MIX23 RHOU CDV3 CENPF BEND7 MYL6B NR2F2 ATP1B3 DPF3 FIBP COL5A1 SORCS1 CLSTN2 TSPAN18 LTO1 MED18 REEP2 TSC22D2 MOB3B RCCD1 PCDHGA5 GTF2E1 CELF4 PCCB SEC22A RASGRF2 SPMIP2 RYK CATSPER1 GMIP CAMK2N2 SENP7 POGLUT1 CCNYL1 CD82 PCDHGB2 TRMT10C NR2E3 GPR83 NEUROG2 PIK3R5 MCM2 ELOA SCD5 OAS3 MYL7 ZBTB38 SLCO2A1 ATP13A2 FAM43A SSR3 RSPH6A OSBPL11 WWTR1 EPHB1 NDFIP1 TLCD2 DCAF5 ZFAND4 H1-10 CCDC85B SEMA5B PDIA5 ZBTB11 GRK7 HCAR3 CHRD IL7R SHOX2 TNF PLXNA1 SCAMP3 RBMS1 IFT122 TENM2 INSRR PCDHGA1 ERAP1 SMIM8 MAP6D1 ZNF664 COX5A TACO1 SNX11 SLC5A6 MICU1 TNC EPHA6 HEG1

Column: mmc2.xlsx-Sheet1-PC9-DTP-cluster5-signature_gene_protein_coding_gene
Genes (250): RSRC1 MOSMO RPS17 CNBP GPR156 ERAP1 AURKB NTRK2 RBM27 WWTR1 RTN4RL2 CLSTN2 DCAF5 SOX3 RASGRF2 SMIM8 GTF2E1 SLC5A6 CCT3 GPR135 ITGB5 CCDC191 INSRR NXPE3 GEN1 AMOTL2 CCNYL1 CEP63 CATSPER1 FAM162A ADGRB3 TGM1 SDHB CELF4 WIPI2 TMEM39A STXBP6 TNF TRMT11 MLNR GYG1 LTO1 TM4SF1 C1QA TMIGD2 ZNF605 XKR7 SEMA5B RFC4 EPHA6 ITGB6 SPMIP2 POGLUT1 RAB5A IFI44 TEKT5 EQTN BEND7 ATP13A2 SCAMP3 VGLL2 TACO1 PRG2 TYK2 IL7R MASP2 KANK4 EIF2B4 MDGA2 TMEM45A ERICH6 SORCS1 SHOX2 SLC9B2 HTR3D PGPEP1L FBN3 TSPAN18 NR2E3 GHR CDV3 CCDC85B TMCC1 GMIP RPN1 SNX11 MOB3B NME9 NCR1 MAD2L1 NR2F2 SHROOM4 TIMMDC1 PLD1 ECE2 CPE CAP2 DPF3 GNPDA1 SMC3 BORCS8 FAM9C KANSL1L TENM2 PCCB NUDT16 EPHB1 ZBTB11 PCDH15 CLDN22 CENPF IL16 SEC22A WDR46 RYK COQ10A ACP4 ADAMTS10 APBB1IP SERPINA12 EIF5A2 RHOU ZNF90 PDZD9 KANK3 SLC12A7 NEUROG2 QTRT2 LMBRD2 MCM2 MEF2B STRIP1 ZBTB38 WDR49 CISD2 TLL2 RARRES1 LRRC58 RLF CAMK2N2 MITF STAG1 ATRAID HCN1 ENAH SLC9A9 SNAPC1 TNIK CD47 COL4A2 EXO1 PI15 CEP15 MAP6D1 GPR83 TM2D1 ZC3HC1 SENP7 PIANP PFN2 TNC ALG3 MGLL GRK7 FIBP MYL7 TFDP2 TNNT2 SLC12A8 RCCD1 EPOR IFT122 DGKG COL26A1 MICU1 FAM43A LSG1 KALRN CD82 MAGEA3 RSPH6A SSR3 NCK1 TSC22D2 BRINP2 ADAMTS17 SCD5 ZNF664 PIK3CB YJEFN3 HCAR3 TTC13 SLC41A3 TLCD2 ISY1 ECT2 REEP2 MED18 TAS2R30 PTPRD TIMM10 ANKUB1 SLCO2A1 MYL6B BPIFB4 BPIFA2 ANAPC13 COX5A GSK3B PDIA5 PIK3R5 TSPAN3 MED13 TRMT10C COL5A1 ZFAND4 CCDC80 SYNJ2 OSBPL11 CHRD TMEM258 CLDN18 PRDM11 NDFIP1 NLRP12 RNF13 TP53I11 ELOA ZNF230 TRAPPC11 MSMO1 BTD DZIP1L OAS3 SLC2A2 HACD2 HCRTR1 C3orf62 MBD4 HEG1 PLXNA1 SMC6 PRG3 PUS7 RBMS1 ABCC3 AQP11 ATP1B3 SENP8 SRP72

Column: mmc2.xlsx-Sheet1-PC9-DTP-cluster6-signature_gene
Genes (440): GLYATL3 PDE9A TMEM37 PIM3 CSNK1E FBLN1 GSTM1 EIF3D POLR1D MAFF ZNF2 PSMA1 GDF15 EIF5B SH3RF3 CEACAM3 SLC30A2 TLR8 BTBD6 CFLAR MGAT5 N4BP2 CBX6 DSCAM RBPJ PCDHA9 NETO1 ATG9A TCF25 LIG3 PHACTR3 PCDHA11 PEA15 CIMAP1D ATIC SEC14L3 SNCG RFFL ABCG1 CST5 PCDHA8 TPTEP2-CSNK1E PCDHA10 MSANTD1 PLA2G4E NOL12 CPEB2 TMEM259 MGAT3 MAL HS6ST1 LYG2 TXN2 RPL18 WFS1 SETD3 PCDHA2 CNN2 MUC6 ADGRA3 OR7C1 SPON1 OR52K2 TPPP2 LMNTD2 WARS1 MAIP1 NMU EXOC5 OR52K1 A2M CYP2R1 CXCR4 IFT27 TMEM163 LIMK2 USP25 IL33R MARCO BIK CXXC1 ELMOD3 CERK SAA4 CXCR2 SMIM31 IL20RA TOLLIP MED16 SYNGR1 MAP3K2 ATP1A4 SLC2A9 CRIP1 UPK3A CCDC85C MX2 TMEM179 IGF2 XRCC5 RMND5B PLA2G5 RTCB GART SNU13 PLPP2 TEDC1 TDRD9 GRAMD4 SPRR3 MPPED1 CHPF TBC1D14 OR13A1 GPR6 FATE1 DNAL4 PAK4 SMIM21 ERV3-1 FAM3B SYNJ1 C2orf92 EDAR TOM1 TTC3 PCDHA13 DEGS2 MUC2 OTOP1 RPIA COL4A3 CDC34 CNGA1 GALR3 RNF181 TFF1 APOBEC3B YWHAH SERPINB13 CIITA CIAO1 RNF185 SYT8 CDCA4 KLHL5 TBATA CDK8 TMEM198 RPS13 GRPEL1 FUT3 H1-0 COX5B SRRM4 RAC2 SIGLEC15 GPAT2 LENG9 SH3TC1 PDE3B CNIH3 GRAP2 TJAP1 FAM216B FGFR3 VAPB NIPAL1 SLC75A1 CYP46A1 TXNDC17 WBP2NL MPST CD93 CEACAM6 KIAA0232 DYNLRB1 KRT4 JAG2 SEC14L2 DMC1 OSBPL10 SBF1 ACOXL POLR2E CSF2RB SOCS6 PPP6R1 CARD19 COL6A2 BRF1 IGSF5 IFNGR2 TMEM87B CLIC3 FBN1 SH3BP2 ATP5MJ OR10H2 MRPS6 ESX1 AMN CACNA1I ANXA1 BLOC1S4 LYZL2 TMEM86A GPX4 NUDT14 FAM178B TXNDC9 EVA1C TNIP2 TMEM129 TRIQK SPO11 PCDHA6 TMPRSS6 ALG10B CEP170B ZAP70 CDC42EP1 CALCB ENTPD3 SON TMEM121 SH3BP1 RTL6 FGF13 TRHDE MAP3K19 NPAS2 MORC2 PROM2 RFTN2 SLC25A1 COX6B2 CHIA MALL IL1R1 FAM227A HP WNT10A EFCAB6 XRCC6 TRABD RFX8 YY1 IL36B SMTN SLC67A1 PCDHA12 HORMAD2 C8orf74 SPINK8 TSPAN11 ATP6V1B1 PNPLA2 CPLX4 FBXO4 PCDHA7 CCDC169-SOHLH2 CCNK IL37 KLHL40 LDB2 JOSD1 PCDHAC2 CXCR5 JUNB N4BP3 PF4 BMP2 LRRC8A GFRA4 ST6GALNAC1 RMDN1 MYH9 HHIPL1 HMGN1 PID1 BEGAIN WDR25 IGLL5 TST PCDHAC1 CD38 HYAL4 GPR132 SMTNL1 REV1 APOBEC3H RBFA TUBA4A CNGA3 TPGS1 SREBF2 TFCP2L1 KRT82 MZT2A RNF215 CELSR1 SERPINB4 KCNQ3 FBP2 PCDHA3 TEKT4 PBOV1 TSGA10 CCDC149 IFNAR2 ZSWIM7 ICMT PFKL PCDHA4 LMAN1 SERPINB2 PRF1 PIGP GTPBP1 BCL11B PLXNB2 CYP4F12 APOBEC3A SCG5 PNPLA3 EPB41L5 NECTIN4 TFF2 TUSC3 AMER3 HLCS CYTH4 GARIN5B TLR1 FOXB1 CRELD2 KLHL12 EVC2 TMBIM1 SPHK2 FGFBP1 LYPD2 ZNF117 REEP1 THEM6 SPATC1L DEPDC5 GMPPA SLC9A4 CBY1 EXOC1L MTFP1 OR10A6 SUN2 UBASH3A PCDHA5 AMPD3 PVALB HNMT CACNG2 AGPAT3 IL18R1 TCN2 ETS2 MUC5B ALPI SFT2D3 SPATS2L PHLDA2 SLC5A3 PERM1 CCR2 CYP27A1 APP HS3ST1 KRTAP10-7 RNF39 TRIM3 APOBEC3A_B OCIAD2 CNDP1 EVL MISP XPNPEP3 RELL1 HSPB8 CPD DYNAP TIMP3 MERTK FAM124B CPNE3 SLC50A1 TBC1D22A PNPLA5 UTP11 C1QL2 DCHS1 TMEM127 ELFN2 CHST10 HNF1B C2orf15 DNAJB2 OR5P3 KCNJ18 FGF16 IL1R2 TRMT44 CCKBR TSSC4 TMEM50B PSMG1 ARL16 RASSF7 PKP3 FAHD2A ERCC3 LGI2 MMEL1 TERB2 GPR85 GGA1 MOB2 GCAT TSPAN32 INPP4A F10 AGXT2 IL36R SACK1E CXCL17 GSTA3 TIGD5 KCNIP3 CRIP2 PLCD4 SCUBE2 JAM2

Column: mmc2.xlsx-Sheet1-PC9-DTP-cluster6-signature_gene_protein_coding_gene
Genes (420): KCNQ3 F10 IL37 RFTN2 EIF5B CELSR1 PKP3 GDF15 SPON1 SETD3 COL4A3 TRMT44 HLCS IL36B AMN KRT82 VAPB TUBA4A LYPD2 LENG9 C8orf74 PNPLA5 MISP GPAT2 GSTA3 GPR85 LYG2 GRAMD4 ZNF117 TXNDC17 TBC1D22A GALR3 CIMAP1D CRIP1 CD38 SPINK8 ATP1A4 SH3BP2 YY1 CFLAR CPNE3 WNT10A SMIM31 ELFN2 SLC5A3 GCAT CALCB FATE1 SYNJ1 SMTN CSF2RB PAK4 EPB41L5 IFNAR2 GPX4 SIGLEC15 IL20RA DYNLRB1 RMND5B EIF3D IFT27 TMEM129 APOBEC3H MUC2 CARD19 SMIM21 MRPS6 ICMT DNAL4 PNPLA3 RNF181 SYNGR1 OR10H2 PLPP2 ERV3-1 NOL12 LRRC8A TPGS1 CYP2R1 PLXNB2 ESX1 XPNPEP3 DYNAP USP25 PHACTR3 MAP3K19 SERPINB13 HS6ST1 ADGRA3 PIM3 TCF25 MUC6 REEP1 CIAO1 C2orf92 RPL18 SPRR3 MAP3K2 FAM124B TMEM87B CHST10 GFRA4 BCL11B WBP2NL CDC34 TMEM121 PSMA1 CSNK1E MPPED1 IL18R1 PFKL TSGA10 ZSWIM7 TBC1D14 MPST TMPRSS6 ZNF2 OR52K2 TEKT4 REV1 PEA15 YWHAH LMNTD2 KLHL12 SLC9A4 NECTIN4 MX2 CHIA MAFF COX5B CERK TLR1 RPS13 CCNK AGXT2 TMEM50B C1QL2 SON CYP27A1 SNU13 CXCL17 APOBEC3A_B TRABD PNPLA2 CLIC3 CNIH3 IL1R2 SPHK2 ABCG1 TMEM37 CCKBR ALPI MORC2 FBP2 RFX8 SH3RF3 PDE9A FGF16 SERPINB2 SLC67A1 OR7C1 CRIP2 APOBEC3B THEM6 GTPBP1 CPD IGF2 TRIQK SOCS6 HMGN1 DEPDC5 OR10A6 TDRD9 TNIP2 MALL NUDT14 IL1R1 CPEB2 OSBPL10 CACNG2 ALG10B CEACAM6 APP BLOC1S4 SREBF2 ACOXL SLC75A1 MARCO PHLDA2 MED16 JOSD1 PBOV1 CNDP1 PVALB TSPAN11 FAM178B KIAA0232 EVC2 MTFP1 CRELD2 LMAN1 TIMP3 ANXA1 KRTAP10-7 TEDC1 CDC42EP1 POLR2E ERCC3 MSANTD1 KCNIP3 PERM1 LDB2 AMER3 TBATA OR13A1 IGLL5 IL36R TRIM3 IFNGR2 RELL1 AGPAT3 XRCC6 RNF39 GART FBN1 SLC2A9 FAM3B BRF1 NETO1 TMBIM1 TFCP2L1 ENTPD3 TST TOM1 PPP6R1 MYH9 MGAT5 PROM2 A2M TMEM127 SYT8 CYP46A1 TLR8 SUN2 ST6GALNAC1 CST5 SCG5 SCUBE2 TCN2 HP MZT2A SPO11 PLA2G4E DMC1 GSTM1 BEGAIN PIGP MERTK HORMAD2 JUNB RPIA DSCAM CCR2 CBX6 FBLN1 FGFR3 SAA4 CDCA4 FAM227A GRPEL1 CYP4F12 RTL6 NMU LIMK2 UTP11 PLA2G5 IGSF5 EDAR SLC50A1 SH3TC1 PRF1 TPPP2 ELMOD3 PSMG1 FGF13 GPR132 GPR6 GRAP2 FGFBP1 WDR25 RFFL FAM216B SH3BP1 KLHL5 TMEM163 APOBEC3A GMPPA OCIAD2 HHIPL1 SERPINB4 BMP2 JAM2 RBFA WFS1 RBPJ CXCR2 CNGA1 SBF1 CPLX4 COX6B2 RMDN1 C2orf15 ZAP70 CDK8 TMEM179 TFF2 CEP170B PID1 LYZL2 HSPB8 TMEM86A DEGS2 GLYATL3 EVL FUT3 CNN2 SPATC1L SFT2D3 SLC30A2 FOXB1 TERB2 PDE3B LGI2 OTOP1 TMEM259 ATP6V1B1 JAG2 NIPAL1 TSSC4 TFF1 SPATS2L TUSC3 OR52K1 ATG9A TOLLIP RASSF7 INPP4A IL33R PLCD4 TTC3 SRRM4 DCHS1 KLHL40 EFCAB6 N4BP3 RNF215 TJAP1 SEC14L2 DNAJB2 SLC25A1 FBXO4 TIGD5 KCNJ18 ETS2 MUC5B MGAT3 CNGA3 HYAL4 CACNA1I SACK1E BTBD6 RNF185 SNCG TXN2 NPAS2 MMEL1 MOB2 LIG3 EVA1C RTCB CD93 CEACAM3 EXOC5 TRHDE UPK3A SMTNL1 CXXC1 TSPAN32 HS3ST1 SEC14L3 PF4 CCDC85C CIITA MAIP1 CCDC149 POLR1D KRT4 XRCC5 COL6A2 CYTH4 UBASH3A HNMT TMEM198 ATIC CHPF CXCR5 N4BP2 CBY1 EXOC1L MAL OR5P3 RAC2 CXCR4 GGA1 TXNDC9 AMPD3 ARL16 HNF1B FAHD2A BIK

Column: mmc3.xlsx-Sheet1-NCI-H358-DTP-cluster3-signature_gene
Genes (505): HIGD1A ZNF716 CRYGB FAAP24 PDK1 KIAA0408 TMEM8B NDST4 FAM133A FUT2 GGCX ADAMTS18 L3MBTL4 LYPD4 ROBO2 CNTNAP3B CDX2 SPINK8 KIAA2012 NAA11 NXPH1 RTL6 KIT ZFAND4 PLEKHH2 NMUR1 SNCAIP MYO5C OR52A5 TGM7 KIF5C ZNF619 TAF1C RBPMS TMEM160 BCKDHA RPAIN ACTR3 TLR1 ILKAP IL36RN KRTAP1-5 DDIT4L CHST9 ZMAT1 TLCD1 ABHD14A TDO2 CEACAM3 HBZ CSMD1 LGALS9 XRCC1 HSBP1 B3GNT8 DCTN1 TPPP SMARCAD1 FYB2 SLC22A15 PABPC5 NCAM1 SCG5 NPRL2 BOK DYNLRB2 PCSK9 TBC1D26 CADM2 SLC25A38 ADGRA3 AREG FMN2 CBLN2 MS4A2 ACKR3 LRIG1 KLHL41 LANCL1 OR51E2 CSNK1E NOSTRIN MZT2B FKRP WFS1 RS1 TTLL7 PLPPR5 FAM47B GPX2 DNAH9 CAPNS2 MAGEA9 EOGT MORN5 SHISAL2A NUDT7 AGXT NADK KLHL4 SLC4A5 ACTL7A TAS1R3 HTN1 AIM2 TIE1 TRMU ASIC5 TXN2 CCR3 STIMATE PLEKHA4 ADH7 SLC47A2 IL36R PLXDC2 IL19 SCO1 ACKR2 NEK10 CCZ1 DPP10 DUOX1 SEPTIN10 CD302 ZC3H4 ATP6V1C2 MBTPS1 FREM3 LRIT3 HSPH1 UBA2 CHMP3 DMAP1 LRRFIP2 ASIC3 TMLHE TEX9 AATF CTSE CD101 CCDC9B NBL1 ARG1 CCDC85A RRP7A MANEAL LGALS9C ALDH3A2 PBK MFAP4 NOTCH2 TMEM178A NPY1R MRPL35 PRKCD CAMP DNAAF4 MTMR8 KLF13 VILL ERICH2 PALMD NKAP VAMP8 S1PR3 SMAD9 ADAD2 OR51L1 NRROS PPP1R17 SLC35D1 PBX1 CDH10 FOXD4 RARB HES2 AGAP4 NOVA2 MEAF6 PRSS33 LAYN CTRB2 ANKS4B BLMH ATAD3A SLC15A3 PDE1C CA5A ADAM21 PPP1R36 PLPBP RNF149 SYCE1L PLA2G12B FBXO42 ZNF445 SERHL2 UQCRFS1 ZNF527 NAP1L3 ZC4H2 PRPF18 RNF222 PPP1R37 DIAPH2 EMC4 PADI6 INPP4A BCO1 SCN7A OTOL1 VTN GPR34 TMEM247 C16orf95 RNF181 ARL6IP5 RTP3 MOB3C COX6A2 PCGF3 LTK GABRB2 ADAM29 CXCL17 RBM5 REG1B GFI1 TNFSF13B RIMKLA KCTD15 DPH5 MAF LRRC47 DPYD PIGT PRR19 PANK4 WWOX AZI2 DRD5 ARK2C IGFL3 SLC6A20 CAPZB HES5 TRIM77 OR1D2 ZDHHC3 MKRN3 PRICKLE2 PREB XCL2 TCAF2 TEX38 ATP13A5 IL1RN PINLYP ARHGEF9 ITSN2 ADAMTS9 RGPD4 PAFAH1B3 GABRP NRXN1 GYPE POU1F1 PLA2G4E CCDC172 FTHL17 ADAMTS5 XDH RPAP2 PSMC4 SHISA6 GBP1 SPC25 NBPF6 SFTPC SDR42E1 STIMATE-MUSTN1 CRIPT TTC21A MESP2 KLF8 TTF2 RGS6 LRRC3B NPM2 CHODL MMEL1 MGMT AK4 CSF3R TMTC4 PARD6G CDYL2 KCNE4 ZNF222 EID2B SOX21 CNTNAP4 SUSD5 CD59 MORN1 CYYR1 SP5 SLC4A7 REG3G CHAC2 FAM178B GRAP FABP7 MPHOSPH6 CLDN2 MEIS2 DYTN USP10 CCL1 CCR5 CDPF1 HENMT1 KRABD1 CAPN13 TRAIP ALDH2 FMO2 EFNB1 CRYGC KTI12 TRIM71 CNGA3 GRM8 RFX8 IL38 LPAR4 NCK2 MAGI1 EGLN2 WDR72 INTS11 ANKRD66 C19orf12 KLHDC7A ASB12 GBP7 POLR3H CSRNP3 GPR171 VWA1 TMPRSS6 TLR4 SNRNP70 LPCAT2 USP46 THSD7B CREB5 RGPD3 TLR8 OR52N1 AMBN MUC21 NCOA1 KRTAP1-4 LAIR2 GYPB HSD17B14 GNL3 CTNNB1 FXYD3 TOPAZ1 WDR48 JAM2 HTR2B CT47A7 ALKBH1 NUCB1 PCDH17 TAF13 URAD FMO4 SGPP2 ITGA4 PRSS21 SLC46A1 ADPRM PEX10 GNRHR PARM1 VGLL3 ENTPD3 KCNQ3 PRDM5 RIT2 FAM240A GLRA3 FMO3 TBX15 MAGEB16 TMEM234 MAGEC2 SPPL2A KANK1 FIBIN MSTN SPP2 CCR1 SUPT7L SCN3A CSN3 COLQ COX10 NMU NXPH2 TACSTD2 NPIPB6 TMEM200C MEIS3 FOXN3 ADORA3 P2RY10 FABP4 CAPN10 LRRN1 SARM1 MYH9 SLC25A26 PFN4 ZNF589 ZNG1B FAM184B PXDN TYROBP APOBEC2 HPCA C1QTNF3 APP SLC45A2 FOXO3B CDKL4 LGI3 SPATA31A3 CES1 TPO S100A14 IGFL2 GLRA2 COX7A1 CLIC2 FAM168B PPP2R2A CYP2A6 LCLAT1 SLC44A5 STATH EDN2 ZCWPW2 TSHZ2 GPR176 ATP5PF ZNF35 AMOT CA1 SLCO1B3 CEACAM5 KNCN CDC42EP1 MSANTD1 CYP4A11 BLTP2 RPS19BP1 BOLA2-SMG1P6 MGAT5 MRPS12 MTERF4 NCF4 STAMBP SLC6A2 AFP ALAS1 GSTM1 VAMP5 COPA BNIP2 ST6GALNAC3 GSE1 IL20 FGF7 TMPRSS11D OR8J1 ERI3 GPATCH3 SPRED1 CYP2A13 ZNF230 MECR ZNF573 OR2D3 KCNK3 KDR TMEM163 MRPS15 HNRNPUL1 ABHD1

Column: mmc3.xlsx-Sheet1-NCI-H358-DTP-cluster3-signature_gene_protein_coding_gene
Genes (499): KRTAP1-5 KIAA0408 AMBN BOK GRM8 ANKRD66 EDN2 AGXT SNCAIP CAPNS2 NPM2 AFP ATAD3A ADPRM TLR1 GSE1 BCKDHA CLIC2 ATP13A5 NPY1R FYB2 P2RY10 MAGEB16 PALMD TIE1 REG3G PPP1R37 CAPN10 PDK1 IL1RN PRSS33 ALDH3A2 INPP4A MUC21 RTL6 MGAT5 ADGRA3 IL36RN PLPPR5 TSHZ2 ASIC3 FAM133A CSMD1 CCR1 ATP5PF ARHGEF9 VGLL3 SLC22A15 SFTPC CYYR1 XDH WDR72 ALAS1 NADK SOX21 XCL2 SUPT7L CCDC172 ZNF716 NMUR1 OR52N1 CTSE FAAP24 KNCN PRR19 ACTR3 CCL1 MEIS2 PRPF18 COX10 VWA1 TTF2 TRIM71 TMEM163 IL36R PCDH17 EGLN2 USP46 CNTNAP3B KCNK3 C19orf12 ZNF35 USP10 FUT2 RBM5 JAM2 KRABD1 SLCO1B3 FGF7 CCR3 PLPBP NXPH2 ZDHHC3 PPP1R17 KCNE4 GNRHR RNF181 SLC47A2 TGM7 PCGF3 LPCAT2 NRROS RNF222 PREB TYROBP ARL6IP5 FXYD3 PRICKLE2 THSD7B VTN AATF EFNB1 TPO CRYGB ZCWPW2 GPR176 SLC46A1 CLDN2 NOTCH2 B3GNT8 OR52A5 ADAMTS5 GPATCH3 TXN2 CDC42EP1 DPP10 RGPD4 GPX2 ZC3H4 ST6GALNAC3 ADAMTS18 FBXO42 NPIPB6 MRPL35 PDE1C FABP7 CCDC9B GPR34 LRRC3B RIMKLA HIGD1A ALKBH1 TPPP CADM2 LRIG1 MS4A2 ACKR3 ASIC5 IL19 SPINK8 SCN3A TAF13 KIT CRIPT TBC1D26 ERICH2 PINLYP SARM1 ASB12 KDR NXPH1 TRIM77 ALDH2 TLR4 LRRC47 SLC15A3 VAMP5 CYP2A13 LGI3 TLCD1 TMEM178A FOXO3B ZNF527 PRDM5 OR51L1 SLC45A2 WFS1 KLHL4 MYH9 RNF149 SPC25 NUDT7 TMEM160 CEACAM5 CYP4A11 BCO1 CSRNP3 MSANTD1 RIT2 TMTC4 FTHL17 PPP2R2A KLF8 CYP2A6 TMEM234 DNAAF4 CHODL RTP3 MYO5C CAPN13 HBZ TRAIP KCNQ3 DMAP1 PCSK9 FMO4 PARM1 RPS19BP1 GFI1 COLQ VILL COPA UBA2 HNRNPUL1 SMAD9 ITGA4 S1PR3 STAMBP SLC44A5 SPATA31A3 NKAP ZNF230 SYCE1L ACKR2 PLA2G4E HSD17B14 PLXDC2 SCO1 CDH10 MSTN CDPF1 PARD6G AREG ZNF619 CNTNAP4 PANK4 SCG5 DPYD FREM3 LGALS9 RS1 SNRNP70 GPR171 GNL3 CES1 MRPS15 XRCC1 CDYL2 SLC6A20 CSNK1E LANCL1 ROBO2 HSBP1 MAF SPPL2A GGCX FIBIN MPHOSPH6 DUOX1 TRMU CREB5 SP5 GYPE DYTN CA1 PLEKHA4 CEACAM3 CTNNB1 LCLAT1 LGALS9C KLHL41 PLEKHH2 NBL1 ZNF573 ACTL7A ABHD1 DPH5 L3MBTL4 ZMAT1 OR51E2 NBPF6 OR8J1 KANK1 CDX2 SLC6A2 CCZ1 DIAPH2 NRXN1 PRKCD HES2 FMN2 LYPD4 RRP7A BLMH STIMATE WDR48 IGFL3 POLR3H PSMC4 ADAMTS9 NMU TLR8 IL20 MZT2B MEIS3 HENMT1 AK4 HES5 KRTAP1-4 PRSS21 MMEL1 AZI2 GBP1 SERHL2 FAM168B SLC4A7 DYNLRB2 KIF5C LPAR4 ZNF589 CCDC85A GABRP LAIR2 PLA2G12B EMC4 MFAP4 NAP1L3 LRRFIP2 PEX10 TAF1C STATH AGAP4 CA5A S100A14 APP SHISA6 DDIT4L MTERF4 EID2B ABHD14A TOPAZ1 UQCRFS1 GSTM1 PIGT C1QTNF3 GLRA2 LRIT3 ADAM29 HPCA MGMT COX6A2 ADH7 LTK GRAP CAPZB PFN4 GABRB2 SHISAL2A PADI6 SUSD5 PBX1 HTN1 MKRN3 SLC25A26 MRPS12 FAM240A ADAD2 NEK10 EOGT TTLL7 CHST9 HSPH1 TMEM247 SMARCAD1 ZFAND4 RBPMS BNIP2 REG1B C16orf95 NDST4 SGPP2 RARB MAGEC2 ARG1 FMO2 MORN5 TMEM200C COX7A1 PPP1R36 OR1D2 NPRL2 RGPD3 NUCB1 ENTPD3 CRYGC DCTN1 IL38 IGFL2 PBK LAYN TACSTD2 MESP2 ZNF445 TDO2 MOB3C DNAH9 NCF4 ITSN2 TCAF2 FABP4 CSF3R PAFAH1B3 NOSTRIN ADAM21 ILKAP DRD5 KLHDC7A TMPRSS6 ANKS4B LRRN1 CCR5 FAM184B KIAA2012 URAD CAMP AIM2 ZC4H2 RGS6 RPAP2 APOBEC2 KTI12 OTOL1 MTMR8 NCAM1 VAMP8 TEX38 CNGA3 FOXD4 GYPB KCTD15 ARK2C RFX8 CHAC2 HTR2B ZNF222 NOVA2 CBLN2 SPP2 CD101 PABPC5 MORN1 SLC25A38 CDKL4 CD59 KLF13 NAA11 FOXN3 PXDN CSN3 MECR FAM47B NCOA1 CXCL17 TAS1R3 MEAF6 SCN7A OR2D3 TBX15 POU1F1 CTRB2 TMPRSS11D CHMP3 MAGI1 MAGEA9 TMLHE SDR42E1 SLC35D1 SPRED1 TNFSF13B INTS11 RPAIN FAM178B CD302 MANEAL TEX9 MBTPS1 ADORA3 ERI3 WWOX FKRP GBP7 CT47A7 SLC4A5 ATP6V1C2 FMO3 TTC21A AMOT GLRA3 NCK2
